Source: Rummagene, which extracts columns of genes from supplementary tables. Genes are given as human symbols even where the study used another organism, and not in the table's order.

Genes (11): GAPDH, PAX6, AFP, TBXT, SOX1, SOX2, EOMES, SOX17, POU5F1, CER1, FOXA2
Column: main.nxml--Antibody
Caption: and ACTB gene was used as an internal control. Primer sequences are listed in **Table 2**  qPCR primersACTBT (Brachyury)EOMESMIXL1EVX1TBX6HAND1MEOX1MESP1SOX17FOXA2CER1GSCGATA4GATA6AFPSOX7

Genes (16): MIXL1, GSC, EOMES, GATA4, TBX6, EVX1, ACTB, AFP, MESP1, HAND1, SOX7, CER1, MEOX1, GATA6, SOX17, FOXA2
Column: main.nxml--Primer_Name
Caption: and ACTB gene was used as an internal control. Primer sequences are listed in **Table 2**  qPCR primersACTBT (Brachyury)EOMESMIXL1EVX1TBX6HAND1MEOX1MESP1SOX17FOXA2CER1GSCGATA4GATA6AFPSOX7

Paper: PMC4685751
